Paper: PMC6328040
Source: Rummagene, which extracts columns of genes from supplementary tables. Genes are given as human symbols even where the study used another organism, and not in the table's order.

Column: mjhid-11-1-e2019008.nxml--Genetic_mutation
Caption: average age of 24 years. The details of the genetic mutations were summarized in **Table 1**  Genetic mutations in the pHLH patientsPRF1UNC13DITKLYSTRAB27AXIAP
Genes (6): PRF1, UNC13D, XIAP, ITK, RAB27A, LYST
